Paper: PMC11313175
Gene lists read by software from the paper's tables and supplementary files (Rummagene). Names were converted to human gene symbols, whatever the organism studied; row order is not kept.

Column: ijms-25-08365.nxml-Table_1-Type
Genes (8): ALKBH5, YTHDC2, YTHDF3, YTHDF1, YTHDF2, METTL16, WTAP, METTL14
